Paper: PMC9496399
Gene lists read by software from the paper's tables and supplementary files (Rummagene). Names were converted to human gene symbols, whatever the organism studied; row order is not kept.

Column: biomedicines-10-02324.nxml--Gene_Protein
Genes (12): CCL2, RPL15, CCL4, CCL3, ICAM1, TNF, IL6, CXCL8, VCAM1, CCL5, CXCL10, IL1B
